Paper: PMC6459557 (part 1 of 2)
Gene lists read by software from the paper's tables and supplementary files (Rummagene). Names were converted to human gene symbols, whatever the organism studied; row order is not kept.

Column: pbio.3000201.s013.xlsx-Sheet1-Unnamed_6
Caption: addition, we also examined the gene expression profile of FOXD1 KO hMSCs using RNA-seq (**S5 Data**)  Differentially expressed genes identified by RNA-seq in FOXD1-sgRNA hMSCs compared to NTC-sgRNA hMSCs.FOXD1, forkhead box D1; hMSC, human mesenchymal stem cell; NTC, non-targeting control; RNA-seq, RNA sequencing; sgRNA, single guide RNA.(XLSX)  Click here for additional data file
Genes (433): A2M ABCA7 ABI3BP ABLIM1 ABTB2 ACER2 ACHE ACP5 ACTBL2 ADAM12 ADAMTS1 ADAMTS13 ADAMTS14 ADAMTS2 ADAMTS5 ADGRB1 ADHFE1 ADM2 ADRA2C ADRB2 ADTRP AK4 ALDH1L2 ALDH8A1 ALPK2 ALS2CL AMPD3 ANGPTL4 ANK2 ANKRD29 ANOS1 ANPEP AP1S3 APLP1 APOL2 ARFGEF3 ARHGAP22 ARHGAP4 ARHGEF37 ARMC12 ARMH1 ARMH4 ARRDC4 ARSA ASB5 ASNS ASS1 ATP6AP1 ATP6AP2 ATP6V0A4 BCL2L1 BMP2 BMPER BNIP3 BNIP3L BTG2 C1RL C2orf92 C5orf46 CACNA1A CADM2 CALCOCO1 CARF CCDC148 CCDC184 CCDC80 CCL2 CCL26 CCND2 CCPG1 CD163L1 CDCP1 CDIP1 CDKN1A CELF2 CELSR3 CERCAM CES4A CFAP70 CFAP96 CGREF1 CHAC1 CHPF CHRNA1 CLCA2 CLEC18A CLSTN2 CMKLR2 CNTN1 COL11A1 COL1A2 COLEC12 CPA4 CREBRF CSMD2 CSMD3 CTF1 CUBN CYB5D2 CYB5R1 CYP26B1 CYP2U1 CYTL1 DAGLB DCLK1 DDX60L DGKA DGKG DGLUCY DHRS12 DIRAS1 DNAH1 DNAI3 DNAJB4 DNASE1L1 DOCK6 DPP4 DPP7 DRD2 DYNLT3 DYSF EDEM2 EDN1 EEF1A2 ELFN1 ENC1 EREG ERMP1 EXTL1 F11R FADS3 FAM162A FAP FAS FBLN5 FBXL16 FBXO2 FBXO32 FGF11 FKBP11 FLG FLRT2 FRMPD3 FUCA1 GALNT15 GALNT3 GALNT5 GAS6 GATA6 GCKR GDF6 GGACT GHR GJA3 GJA5 GJD3 GLIPR1 GLIPR2 GOLGA8A GPR146 GPR155 GPR87 GRIA3 GRIN3B GRN GSN H1-2 H2AC6 H2BC12 H2BC21 H2BC5 H3C10 H4C8 HAPLN1 HAS2 HAS3 HHAT HOXC9 HRNR HS3ST1 HSD11B1L HSF2BP HSPA12A ICAM1 IFIT2 IFIT3 IGFBP2 IGFBP3 IGFBP5 IGFBP7 IGIP IL1B IL20RB ILDR2 INHA INHBE INKA2 IRAK1 IRX3 ITGB5 ITPR1 JAG2 KCNAB2 KCNC3 KCNQ3 KCTD4 KLLN KNDC1 KRT15 KRT18 KRT34 KRTAP2-3 L1CAM LAMC2 LGMN LIPA LMCD1 LMNTD2 LOXL4 LRP10 LRRC15 LRRC17 LRRC32 LRRC37A3 LURAP1L LYRM9 MAB21L1 MAGEB17 MAMDC2 MAN1B1 MAN1C1 MAN2B2 MAP1LC3A MAP3K7CL MAPK8IP2 MASP2 MFAP5 MFGE8 MIEF2 MMP15 MMP24 MNMIP1 MOK MPP2 MT1X MUC1 NAALADL2 NABP1 NDRG1 NDST1 NEK10 NEK9 NFASC NFE2L3 NIPAL3 NKX2-6 NLRP10 NNMT NOMO3 NRG1 NTNG1 NTNG2 NTSR1 NUDT14 NUDT18 NXPH4 OPCML OPN3 OPRL1 OSR1 OVGP1 P4HA1 P4HA2 PABPN1 PADI2 PAG1 PAPPA PBXIP1 PCDH19 PCDHA12 PCDHGB2 PCDHGB5 PDE1C PDGFRL PDK1 PDPN PEX5L PGAM2 PHLDB2 PIK3IP1 PKIB PKP2 PLA2G6 PLAT PLBD2 PLOD1 PLOD2 PLXNB3 PNMA2 PNPLA7 PPFIA4 PPIC PPP1R14A PPP1R1C PPP1R3C PRKCH PROSER2 PRPS1 PSAP PSD3 PSG1 PSG4 PSG5 PYROXD2 QPCTL RAB6B RANBP3L RCAN1 RECK REEP2 RETSAT RFPL4A RGS5 RHBDL1 ROR1 RORA RRAD S1PR1 SACK1H SAMD9L SCD5 SCN2A SEC16B SEC31B SEL1L3 SEMA5A SERINC2 SERPINA3 SERPINA9 SERPINB7 SERPINE2 SERPINI1 SESN3 SEZ6L2 SGSH SH2D4A SH3BP5 SHOX2 SIAE SIK1 SIL1 SIRPA SLC16A12 SLC1A1 SLC22A15 SLC41A2 SLC43A2 SLC45A1 SLC9A7 SLIT3 SLITRK6 SORCS2 SP140 SPARC SPOCK1 SRPX SRPX2 ST8SIA1 STAC STX1B STYK1 SUGCT SULF2 SULT1B1 SULT4A1 SVEP1 SYTL2 SYTL5 TCAF2 TCTA TENM2 TG TGFA TGFB2 TGFBI TGFBR3 THEMIS TIPE3 TLL2 TMEM132D TMEM171 TMEM187 TMEM217 TMEM38A TMEM40 TMEM59 TMEM80 TMOD2 TMTC1 TNFAIP1 TNFRSF10C TNFSF15 TP53INP1 TRH TRIM66 TRPV2 TSC22D3 TSPAN10 TSPAN11 TSPO TUFT1 TXNIP TXNRD3 ULBP1 UNC13A VIPR1 VLDLR VSIR VSTM2L VWCE WBP1 WNT9A XIRP2 YPEL2 ZBTB37 ZDHHC9 ZNF219 ZNF432 ZNF471 ZNF497 ZNF502 ZNFX1 ZP1

Column: pbio.3000201.s013.xlsx-Sheet1-Unnamed_14
Genes (547): ABHD3 ABI3 ACTC1 ACYP1 ADAMTS3 ADARB1 ANGPT2 ANLN ANXA10 APOBEC3B APOLD1 ARHGAP11A ARHGAP11B ARHGAP19 ARID3B ASF1B ASPM ASRGL1 ATAD2 ATAD5 ATP8B3 AURKA AURKB B3GALNT1 BARD1 BCL2 BCL2L11 BDKRB1 BDKRB2 BIRC5 BLM BRCA1 BRCA2 BRIP1 BTG3 BUB1 BUB1B C18orf54 C1QL1 C21orf58 C2CD4C CADPS2 CARD11 CARMIL2 CCDC85A CCHCR1 CCNA2 CCNB1 CCNB2 CCNE2 CCNF CD274 CDC20 CDC25C CDC45 CDC6 CDCA2 CDCA3 CDCA5 CDCA8 CDH23 CDH6 CDK1 CDK2 CDKN1C CDKN2C CDKN3 CDT1 CEMIP CENPA CENPE CENPF CENPH CENPI CENPK CENPM CENPN CENPP CENPQ CENPU CENPW CEP128 CEP152 CEP55 CGA CHAF1B CHD7 CHEK1 CHRNA5 CHSY3 CHTF18 CIP2A CIT CKAP2 CKAP2L CKS1B CKS2 CLDN4 CLSPN CNTNAP3 COCH COL16A1 COL25A1 COL3A1 CORO1A CPAP CPVL CPXM1 CRISPLD1 CRISPLD2 CRLF1 CSDC2 CSRNP3 CST6 CTHRC1 CTSV CTTNBP2 CXCL12 CXCL8 CYP1B1 CYP2S1 DACH1 DBF4 DBF4B DCHS1 DDIAS DEF6 DEK DEPDC1 DEPDC1B DIAPH3 DIO2 DIRAS3 DKK1 DLGAP5 DMC1 DNALI1 DNMT3A DPPA4 DSC2 DTL E2F8 EEPD1 EFNB3 ELAVL3 ELMO1 ELOVL2 EME1 EMP2 EPHA7 EPHB6 EPS8 ERCC6L ERO1B ESCO2 ESPL1 EVA1C EVI2A EXO1 EXOC6 EZH2 FABP7 FAIM2 FAM110A FAM111A FAM111B FAM167A FAM169A FANCA FANCD2 FANCE FANCG FANCI FBLN1 FBXO5 FEN1 FES FGD4 FGFR3 FIRRM FKBP5 FOS FOXG1 FOXM1 FRMD3 FUT4 GAL3ST3 GAS2L3 GATA2 GBX2 GCA GDF10 GFRA1 GGT5 GINS1 GINS2 GINS3 GINS4 GIPC3 GKAP1 GMNN GNAO1 GNG2 GNG4 GPR137C GPR162 GPX7 GRIK1 GSDMD GSTM1 GTSE1 GULP1 GYG2 H1-0 H1-10 H1-5 H2AC20 H2AX H2AZ1 H2BC9 HASPIN HAUS8 HELLS HES6 HEY1 HGF HHEX HIC1 HIF3A HJURP HMGB1 HMGB2 HMGN2 HMMR HMSD HOPX HOXB3 HOXB4 HSD17B2 HSPBAP1 HTRA3 ID1 ID3 ID4 IER5L IFITM1 IL11 IL18 IL2RB IL7 IMPA2 INAVA INCENP INSIG1 IQGAP3 IRF6 ISOC1 ITGA8 ITPRIPL1 KCNAB3 KHDRBS3 KIAA1671 KIF11 KIF14 KIF15 KIF18A KIF18B KIF20A KIF20B KIF22 KIF23 KIF24 KIF2C KIF4A KIFC1 KISS1 KNL1 KNTC1 LDLR LIF LIMCH1 LIMD2 LIN28B LIN9 LMNB1 MAD2L1 MAF MALL MAP2 MAP3K5 MASTL MBNL3 MBOAT1 MBP MCM10 MCM3 MCM5 MCM6 MCM7 MCTP1 MDK MED30 MELK MERTK MGMT MIS18A MIS18BP1 MKI67 MMP10 MND1 MPZL2 MT1M MTFR2 MXD3 MYBL2 MYCT1 MYLIP MYO7B MYRF NAALAD2 NASP NCALD NCAPD2 NCAPD3 NCAPG NCAPG2 NCAPH NDC80 NDRG2 NDST4 NECAB1 NEDD1 NEFH NEIL3 NEK2 NEMP2 NEURL1B NFATC2 NIPAL4 NLGN1 NOVA1 NOX4 NPTX1 NPW NQO1 NR4A1 NR4A2 NSD2 NSG2 NTRK3 NUF2 NUSAP1 OAS3 OIP5 OLFM2 OLFML1 OLFML2A ORC1 ORC6 PARPBP PASK PAX3 PAX6 PBK PCBP3 PCLAF PDE10A PDE1A PDE3A PDE4B PDE4D PDE7B PDGFA PDGFRB PDZD2 PELI2 PENK PHF19 PIEZO2 PIF1 PIMREG PITX2 PKIA PKMYT1 PKN3 PLA2G4A PLAC8 PLCH2 PLK1 PLK4 PLSCR1 POC1A POLA1 POLD3 POLE2 POLQ POSTN PPARG PRC1 PRR11 PRRX2 PRTFDC1 PRXL2A PSIP1 PSMC3IP PSRC1 PTCH1 PTGES PTGS2 PTN PTPRD PTPRE PTPRN2 RACGAP1 RAD51 RAD51AP1 RAD54B RAD54L RAMP1 RAMP2 RASL11B RBL1 RBP1 RBPMS2 RCOR2 REEP1 RELN RFC3 RFC4 RFC5 RFX2 RGS16 RNASEH2A RND2 RNF157 ROBO2 RPL39L RRM2 RSPO3 RTKN2 RUMY2 RUNX3 SACK1D SAMD11 SAPCD2 SASS6 SCARA3 SCARF1 SCIN SCML1 SELENBP1 SEMA3D SEMA5B SERPINB9 SGO1 SGO2 SHCBP1 SIM2 SKA1 SKA3 SLA SLC43A3 SLC7A11 SLC7A2 SLCO3A1 SMAD9 SMC4 SMCO4 SNCA SNCAIP SOCS2 SOX11 SOX13 SOX21 SPAG5 SPC24 SPC25 SPDL1 SPON2 SRSF12 ST8SIA2 STAP2 STIL STMN1 STOX1 STRA6 SULF1 SULT1C4 SYNE2 TACC3 TAGLN3 TCEAL2 TCF19 TEDC2 TEK TET1 THSD7A TICRR TIE1 TIFA TIMELESS TK1 TLL1 TMCO6 TMEM119 TMEM204 TMEM88 TMPO TMSB15A TNFAIP2 TNFRSF1B TOP2A TOX TOX2 TP73 TPX2 TRAF1 TRAIP TRIL TRIM47 TRIM59 TRIM6 TRIP13 TROAP TSPOAP1 TTK TXNDC16 UBE2C UBE2T USP1 VASH2 VRK1 WDR62 WDR76 XRCC2 ZBTB46 ZFP69 ZFPM2 ZGRF1 ZNF107 ZNF367 ZNF501 ZNF506 ZNF519 ZNF704 ZNF711 ZWINT

Column: pbio.3000201.s010.xlsx-sheet-Unnamed_6
Caption: hMSCs exhibited a substantial number of differentially expressed genes (Figs 3D and S4E and **S2**)  Differentially expressed genes in YAP−/− and TAZ−/− hMSCs, compared to WT hMSCs.hMSC, human mesenchymal stem cell; TAZ, transcriptional coactivator with PDZ-binding motif; WT, wild type; YAP, Yes-associated protein.(XLSX)  Click here for additional data file
Genes (524): A2M ABAT ABCB1 ACHE ACOT1 ACOT2 ACTA2 ADAMTS12 ADAMTS14 ADAMTS2 ADAMTS9 ADAP1 ADGRF1 ADGRL1 ADHFE1 ADRA2C AHR AK4 AK5 AKR1B10 ALDOC ALPK1 AMPD3 ANGPT1 ANGPTL4 ANKRD1 ANKRD13B ANKRD18A ANKRD24 ANKRD29 ANO4 ANOS1 ANXA10 AP1G2 AP1S3 APLN APLP1 AQP1 ARFGEF3 ARHGAP24 ARHGDIG ARPP21 ARSJ ASIC1 ASPHD1 ATG4A ATP6AP2 B2M BDNF BFSP1 BHLHE41 BMP4 BMPER BNIP3 BTBD19 BTN3A3 C19orf81 C1orf54 C3AR1 C7 CACNA1A CACNA1H CACNA2D4 CACNG4 CAMK2N2 CASKIN1 CASP3 CASS4 CCDC120 CCDC190 CCDC81 CCL2 CCN2 CDH10 CDH18 CDH6 CDK15 CDKN2B CEMIP2 CES4A CFH CHPF CHST2 CLDN1 CLDN2 CLSTN2 CNIH2 CNIH3 CNN1 CNTNAP3 CNTNAP3B COL11A1 COL24A1 COL3A1 COL4A5 COL4A6 COL6A1 COL6A2 COL6A3 COL9A3 COLEC12 CORO6 CPA4 CPE CPZ CRH CRHBP CRLF1 CRPPA CSAD CSGALNACT2 CTSF CUBN CXCL8 CXorf38 CYBA CYTL1 DAAM2 DCBLD2 DDX10 DEF6 DGKG DIO2 DLK1 DMD DMRTA1 DNAJB4 DNAJB9 DNASE1L1 DPPA4 DPYSL4 DRAXIN DUSP6 DYNLT3 EBF2 EDIL3 EDN1 EEF1A2 EFNA2 EGF EME2 EN1 ENC1 ENPP2 ENTREP2 EPHB6 EVA1C F11R F2RL1 FAM229B FAM89A FANK1 FAT3 FBLL1 FBXO2 FGD4 FGF11 FGF16 FN1 FOXL2 FOXL2NB FREM1 FRRS1 FRY FSTL5 FUCA1 GAB3 GABRE GABRG3 GALNT5 GAP43 GASK1B GATA6 GBP1 GBP2 GCNT4 GDF15 GGT1 GHR GJD3 GLIPR1 GLRX GMFG GNG2 GOLGA8A GOLGA8B GPC4 GPR146 GPR155 GPR183 GPR37 GPR39 GPRC5C GRIA1 GRIA3 GRIPAP1 GSTK1 GSTM3 GYG2 H2AC6 H2BC12 H2BC21 H2BC5 HAS3 HBEGF HCN2 HEPH HHAT HLA-A HLA-B HNF1B HNMT HPCAL1 HSD17B3 HSF4 HSPA12A HTR7 IDUA IGF2BP3 IGFBP2 IGFBP4 IGFBP7 IKZF2 IL17D INKA2 INSYN1 IQCJ IRAG1 IRX3 IRX5 ISL1 ITGA11 ITGA8 IZUMO4 JAG1 JCAD KCNK3 KCNS1 KCTD4 KIAA1671 KIF26B KIFC2 KIT KNDC1 KRT15 KRTAP1-1 KRTAP2-3 KYNU L3MBTL1 LAMA2 LAMA3 LAMA5 LAMTOR3 LAT LDB3 LEF1 LENG8 LIF LIPG LIPH LMNTD1 LMNTD2 LMOD1 LOC728392 LOX LOXL2 LPAR1 LRFN5 LRP1B LRRC32 LTBP1 LTBR LXN LZTS1 MACIR MAGEL2 MAP3K7CL MAPRE3 MCTP2 MDFI ME1 MEIS3 MGAT3 MGST2 MICA MOK MSTO1 MSX2 MTUS1 MXD4 MXRA5 MYL9 MYLK MYOCD NABP1 NALF1 NAP1L2 NCALD NCAM2 NEFL NEK10 NFE2 NHLRC4 NHSL1 NID2 NIPAL4 NKX2-5 NMNAT2 NMRK1 NOVA1 NPAS1 NPB NPIPB15 NPTX1 NR4A2 NRBP2 NRCAM NRN1 NRXN3 NSG1 NTN4 NTNG2 NTRK2 NUDT14 OTUD5 P2RX6 P3H2 P4HA1 P4HA2 PABPC1L PALMD PAMR1 PANO1 PANX2 PAPPA PCDH9 PCDHA10 PCDHA11 PCDHA2 PCDHB10 PCDHB5 PCDHGA10 PCDHGA8 PCDHGB2 PCDHGB4 PCDHGC5 PCSK1N PDE5A PDE9A PDGFD PDIA2 PDK1 PDLIM3 PGAM2 PGBD5 PGGHG PHLDB2 PHOSPHO1 PIM2 PIR PITX1 PITX2 PKNOX2 PLAT PLAU PLD3 PLPP4 PLPPR3 PLPPR4 PLXNB3 PODN POSTN POU3F4 PPFIA4 PPP2R2B PQBP1 PRDX4 PRKACB PRNP PROX1 PRPS1 PRUNE2 PSMD10 PTCHD4 PTGER2 PTGS1 PTGS2 PTX3 PXDNL QPRT RAB11FIP4 RAB27B RAB6B RAC2 RASGRF2 RASL10A RBM24 RCAN1 RCAN2 RGL1 RGS4 RGS5 RNF128 RNF150 ROR1 SAMD3 SARDH SAT1 SCARF1 SCD5 SCG2 SCN2A SDC2 SDSL SELENBP1 SELENOM SEMA3D SEZ6L2 SFRP1 SH3BGRL2 SH3RF2 SHC2 SLC25A20 SLC35A2 SLC37A1 SLC40A1 SLC43A2 SLC44A5 SLC7A14 SLC7A8 SLC9A3 SLCO2B1 SLIT2 SLITRK1 SMIM3 SNAP25 SNCA SNED1 SNRPN SP110 SP140 SPARC SPMIP5 SPP1 SPRN SPRY4 SRPX2 SSTR1 ST3GAL5 ST8SIA2 STC2 SUGCT SULT1C4 SULT4A1 SVEP1 SYTL5 TBC1D19 TBC1D8 TBC1D8B TBX2 TBXAS1 TCAF2 TCEAL1 TCEAL4 TCIM TCTA TES TFAP2C TGFB2 THBS1 THBS2 THUMPD3 TLR4 TLR6 TLX1 TM4SF18 TMC6 TMED3 TMEM151A TMEM156 TMEM175 TMEM182 TMEM198 TMEM200A TMEM59L TMEM74B TMEM86A TMTC1 TNFAIP2 TNFRSF10D TNFRSF11A TNFRSF21 TNFSF15 TOR4A TPD52L1 TRIL TRIM38 TSPAN1 TSPAN11 TSPYL2 TTYH2 UNC13A UST VAMP1 VIT VSTM2L VSTM4 VWA5A VWCE WDR45 WLS WNT2B WNT5A ZBTB46 ZCCHC12 ZMAT3 ZMAT4 ZNF229 ZNF334 ZNF423 ZNF469 ZNF880 ZP1 ZYX

Column: pbio.3000201.s010.xlsx-sheet-Unnamed_14
Genes (827): ABCA3 ABCA5 ACKR3 ACSS1 ADAM33 ADAMTS18 ADGRG6 ADIRF ADORA1 ADRB2 AFAP1L1 AFDN AGTR1 AIF1L AIFM2 AKR1C1 ALDH1A3 ALMS1 AMOT ANLN ANP32E ANPEP ANXA2R ANXA3 AOX1 APOBEC3B APOC1 ARHGAP11A ARHGAP19 ARHGEF19 ARHGEF39 ARID3B ARMCX2 ARPIN ARSI ARTN ASF1B ASPM ASTE1 ATAD2 ATAD5 ATOH8 ATP2A3 AURKB AVPI1 B3GALNT1 B3GNT9 B4GALNT1 BACE2 BARD1 BATF3 BCL2 BCL2A1 BCL2L11 BCOR BIRC5 BLM BMAL2 BORA BRCA1 BRCA2 BST1 BUB1 BUB1B C18orf54 C1QL1 C1QL4 C1QTNF2 C1RL C1orf216 C3orf18 C4orf46 C6orf132 C6orf141 C9orf40 CABYR CACNG6 CAD CADM1 CALHM2 CALHM5 CALY CASP4 CAVIN2 CAVIN3 CBR1 CBX2 CCBE1 CCDC18 CCDC85C CCN4 CCNA2 CCNB1 CCNB2 CCNF CD109 CD163L1 CD24 CD55 CD9 CDC20 CDC25B CDC25C CDC45 CDC6 CDC7 CDCA2 CDCA3 CDCA5 CDCA7 CDCA7L CDCA8 CDK1 CDKN1C CDKN2C CDKN3 CDT1 CELF2 CENPA CENPC CENPE CENPF CENPH CENPI CENPK CENPM CENPN CENPP CENPW CEP128 CEP152 CEP192 CEP55 CEP72 CEP78 CFAP20DC CFLAR CGN CGNL1 CHAF1A CHAF1B CHDH CHST15 CHST6 CIP2A CIT CKAP2 CKAP2L CKS1B CLDN4 CLGN CLSPN CNTN1 CNTRL COASY COBLL1 COCH COL12A1 COL22A1 COL25A1 COL7A1 CORO2B CRYAB CTHRC1 CTSV CXCL12 CYP2S1 DAPK2 DBF4 DBF4B DDIAS DDX60L DECR1 DEK DEPDC1 DEPDC1B DEPP1 DGCR6 DHFR DIAPH3 DIO3 DIRAS2 DLGAP5 DLL3 DLX1 DLX2 DLX5 DLX6 DMC1 DNA2 DNAJC15 DNER DPP7 DSC3 DSCAM DSCC1 DSP DTL DTX3 DUT E2F1 E2F2 E2F8 EBF3 ECHDC3 ECT2 EEPD1 EGR1 EHHADH ELOVL2 EME1 EMILIN1 EMP2 EMX2 ENOX1 EPB41 EPHB1 EPOP EPS8L2 ERCC6L ESCO2 ESPL1 ETS1 EVC2 EXO1 EZH2 EZR F10 FAM110A FAM111A FAM111B FAM162B FANCA FANCD2 FANCE FANCG FANCI FAP FAR2 FBN2 FBXO27 FBXO4 FBXO43 FBXO5 FCHO1 FERMT1 FGF5 FGFR4 FHOD3 FIRRM FKBP11 FKBP5 FMNL1 FNDC11 FOS FOSB FOXC1 FOXD1 FOXM1 FOXRED2 FRZB FUT4 FZD4 FZD6 G0S2 GABRA5 GABRQ GADD45B GAL3ST3 GAL3ST4 GALNT14 GANC GAREM2 GAS1 GAS2L3 GAS7 GBX2 GCK GCNT1 GDF10 GDF6 GDNF GEM GFPT2 GFRA1 GINS1 GINS2 GINS3 GIPC3 GLI3 GNAL GNAZ GNGT2 GPRASP1 GPRASP2 GPRASP3 GPRC5B GPSM2 GPSM3 GPX7 GRIK4 GRPR GSC GSDMD GSTM1 GTSE1 H1-0 H2AX H2AZ1 H2AZ2 HAND2 HAPLN1 HAS2 HASPIN HAUS8 HELLS HENMT1 HHIP HHIPL1 HIC1 HJURP HMGB1 HMGB2 HMGB3 HMGN2 HMMR HOMER2 HOXA2 HOXA3 HOXB2 HOXB3 HOXB4 HOXB7 HROB HS3ST1 HTRA3 HYLS1 ID2 IGFBP3 IGFBP5 IGFN1 IL17RE IL6R INCENP IQGAP3 IQSEC3 IRAK1BP1 IRF6 IRS2 IRX1 IRX2 ISLR ITGA6 ITGA7 ITGB4 ITGB8 ITPR3 ITPRIPL1 JADE1 KAZN KBTBD11 KCNA6 KCNAB3 KCNH3 KCNJ12 KCNJ8 KCNK1 KCNK6 KCNN4 KCTD8 KHDC1 KHK KIAA1614 KIAA1958 KIF11 KIF14 KIF15 KIF18A KIF18B KIF20A KIF20B KIF22 KIF23 KIF24 KIF2C KIF4A KIFC1 KISS1 KLF5 KLHL14 KNL1 KNTC1 KPNA2 KRT19 KRT34 KRT7 KRT81 L1CAM LBR LFNG LHX1 LIG1 LIMS2 LIN28B LIN9 LITAF LMCD1 LMNB1 LMNB2 LMO4 LOXL3 LOXL4 LPAR3 LRRC15 LRRC20 LRRCC1 LRRK1 LYL1 LYPD6 MAB21L1 MACROH2A2 MAD2L1 MAGEB17 MAN1A1 MAOA MAP10 MAP3K9 MARVELD2 MAST1 MATN3 MBNL3 MCCC2 MCM10 MCM2 MCM3 MCM4 MCM5 MCM6 MCM7 MCM8 ME3 MEGF6 MELK MEX3B MFAP5 MGMT MIS18A MIS18BP1 MKI67 MME MMP1 MN1 MND1 MNS1 MOCOS MRGPRF MSX1 MT1A MT1E MTBP MTFR2 MXD3 MYBL2 MYO1D MYO7B MYORG NAPRT NASP NAV2 NBEAL2 NCAM1 NCAPD2 NCAPD3 NCAPG NCAPG2 NCAPH NDC1 NDC80 NDE1 NEFH NEIL3 NEK2 NETO1 NETO2 NEURL1B NFASC NFIB NHERF1 NIBAN1 NKX6-1 NLRX1 NOD1 NPAS2 NPR3 NPRL3 NR2C2AP NRGN NRP2 NSD2 NTNG1 NUDT19 NUF2 NUP107 NUSAP1 OAS3 ODAD2 OLFML1 OPCML ORC1 OSR1 OTUD1 OXCT2 PAIP2B PALM3 PARP12 PARP14 PARPBP PARVB PASK PAX3 PAX8 PBK PCDH18 PCDHB16 PCDHGB5 PCDHGB7 PCDHGC4 PCK2 PCLAF PCNT PCSK6 PDE10A PDE12 PDE4A PDLIM1 PDZD2 PEX11A PEX5L PHF19 PIF1 PIM1 PIMREG PKMYT1 PKN3 PKP4 PLAAT3 PLCE1 PLCL2 PLK1 PLK4 PM20D2 PNMA2 POC1A PODXL POLA1 POLD1 POLE2 POLQ POU3F3 PPFIBP2 PPL PPP1R13L PPP1R14A PPP2R3A PRC1 PRDM1 PRDM16 PRDM8 PRELID3B PRIM1 PRKCZ PRKG1 PROSER2 PRR11 PRRT2 PRSS12 PSD4 PSMB8 PSMB9 PSMC3IP PSMD5 PSRC1 PTCH1 PTER PTGER1 PTGIR PTGIS PTGR2 PTPDC1 PTPRB PXMP4 PXYLP1 RAB3IL1 RACGAP1 RAD21 RAD50 RAD51AP1 RAD54L RAMP2 RASIP1 RBL1 RBP1 RCN3 RCOR2 RECQL4 RFC2 RFC3 RFC4 RFX2 RFX8 RGS11 RMI2 RNASEH2A RNASEL RNF157 RNLS ROBO4 ROR2 RPP25 RPS6KA1 RPS6KA2 RRM1 RRM2 RSPH9 RTL8A RTL8B RUNX1T1 S100A6 S1PR1 S1PR3 SACK1D SAMD9 SAMD9L SAPCD2 SCARA3 SCG5 SCN8A SCN9A SECTM1 SEMA3F SEMA4D SERPINB1 SERPINB2 SETDB2 SFMBT1 SFMBT2 SGO1 SGO2 SH3RF3 SHCBP1 SHOX2 SIGLEC15 SKA1 SKA3 SLC12A7 SLC14A1 SLC16A4 SLC29A1 SLC37A4 SLC38A5 SLC43A3 SLC4A4 SLC9A9 SLFN11 SLFN13 SLIT3 SLITRK5 SMC2 SMC3 SMC4 SMOC1 SNAI1 SNCAIP SORCS2 SOX17 SPAG1 SPAG5 SPC24 SPC25 SPINK5 SPINT2 SPOCK1 SPON2 SPTBN2 SREBF1 SRGAP1 ST6GAL2 ST6GALNAC3 ST6GALNAC5 ST8SIA1 STAC STARD8 STAT5A STEAP1 STEAP1B STIL STING1 STMN1 STMN2 STOM STRA6 STRIP2 STX11 STX17 STXBP2 SYCE1L SYDE2 SYNE2 TACC3 TAF4B TBX1 TBX3 TBXA2R TCEAL2 TCEAL7 TCF19 TCF7L1 TCIRG1 TEAD4 TEDC2 TEK TENT5B TESMIN TFAP4 TGM2 TGS1 THBD THEMIS2 THSD1 THUMPD2 TICRR TIE1 TIMELESS TINAGL1 TIPIN TJP1 TK1 TLE1 TLL1 TMCC3 TMEFF2 TMEM119 TMEM132D TMEM204 TMEM255A TMEM42 TMEM47 TMEM88 TMPO TNFRSF11B TNFRSF13C TNNI3 TNNT1 TOP2A TOP6BL TPX2 TRAIP TRH TRIM14 TRIM47 TRIM55 TRIM58 TRIM59 TRIM7 TRIP13 TROAP TRPM2 TSPOAP1 TTK TUSC1 TXNRD2 TYMS UBE2C UBE2T UCP2 UHRF1 UPP1 USP1 USP43 VAMP5 VEGFA VILL VSNL1 WDHD1 WDR62 WDR76 WNT7B WWC1 XKR5 YPEL1 ZBTB38 ZC3HAV1 ZC3HAV1L ZFHX4 ZFP82 ZIC1 ZIC4 ZIC5 ZNF114 ZNF138 ZNF185 ZNF22 ZNF296 ZNF300 ZNF367 ZNF385D ZNF488 ZNF501 ZNF506 ZNF512 ZNF544 ZNF568 ZNF594 ZNF619 ZNF621 ZNF630 ZNF681 ZNF730 ZNF747 ZNF783 ZNF785 ZNF829 ZNF844 ZNF90 ZNRF2 ZWINT ZYG11A
